Paper: PMC11007667
Gene lists read by software from the paper's tables and supplementary files (Rummagene). Names were converted to human gene symbols, whatever the organism studied; row order is not kept.

Column: fimmu-15-1342213.nxml-Table_1-Target
Genes (11): IL7, CCL21, CXCL13, MAPK1, SLC31A1, TRAF6, RGS13, TSLP, IL15, TRIM9, IL10
